Paper: PMC5006166 (part 9 of 26)
Source: Rummagene, which extracts columns of genes from supplementary tables. Genes are given as human symbols even where the study used another organism, and not in the table's order.

Column: srep32404-s2.csv--gene_10
Caption: Supplementary Information
Genes (2317): ABCA1, ABCA12, ABCA13, ABCA4, ABCA7, ABCB5, ABCC1, ABCC5, ABCC6, ABCC9, ABCF1, ABCF2, ABCG2, ABHD16A, ABI3BP, ABLIM1, ABLIM3, ABO, ABRAXAS2, ABTB2, ACAD11, ACAN, ACBD6, ACKR1, ACO1, ACOT9, ACOXL, ACSF3, ACSM1, ACSS1, ACTA2, ACTG1, ADA2, ADAM10, ADAM12, ADAM22, ADAM23, ADAM28, ADAM32, ADAMTS17, ADAMTS18, ADAMTS5, ADAMTS6, ADAMTS9, ADAMTSL1, ADARB1, ADCY10, ADCY3, ADCY8, ADCY9, ADD2, ADGRD1, ADGRE1, ADGRF1, ADGRF5, ADGRG6, ADGRL2, ADGRL3, ADPRS, ADRA1A, ADRA1D, AEBP1, AFAP1, AFF1, AFF3, AFG2B, AGBL1, AGBL3, AGBL4, AGER, AGPAT1, AGTR1, AGTR2, AHCYL2, AHRR, AIF1, AIFM2, AIG1, AK5, AKAP1, AKAP12, AKAP19, AKAP7, AKAP9, AKNA, AKR1C3, ALCAM, ALDH18A1, ALDH1A2, ALDH1L1, ALDH9A1, ALG6, ALK, ALMS1, ALOX15, ALPK1, ALPL, ALX4, AMPH, ANK1, ANK3, ANKLE1, ANKRD11, ANKRD12, ANKRD17, ANKRD22, ANKRD44, ANKRD6, ANKS1A, ANKS1B, ANO2, ANO4, ANPEP, ANXA11, ANXA4, ANXA6, ANXA9, AOAH, AOX1, AP1G1, AP1S3, APBB1IP, APCDD1, APEH, APLP2, APOBEC3H, APOBEC4, APOC1, APOM, APTX, AQR, ARAP2, ARG1, ARHGAP11B, ARHGAP20, ARHGAP24, ARHGAP31, ARHGEF10, ARHGEF28, ARID1B, ARID3A, ARID5B, ARL15, ARMC9, ARMH4, ARNT2, ARSG, ARVCF, ASAP1, ASCC2, ASPA, ASTN1, ASXL3, ATCAY, ATE1, ATF6, ATF6B, ATF7, ATG5, ATL1, ATM, ATOH7, ATP10A, ATP11A, ATP13A4, ATP2B4, ATP6V0A4, ATP6V1B1, ATP6V1C2, ATP8A1, ATP8A2, ATP8B1, ATP9A, ATRNL1, ATXN1, ATXN2, ATXN2L, AUH, AUP1, AVL9, AXIN1, B3GAT2, B4GALNT3, BABAM1, BABAM2, BACE2, BACH1, BAG6, BAIAP2L1, BANP, BARX1, BARX2, BAZ1B, BAZ2B, BBS5, BBS9, BCAP29, BCAR1, BCAS1, BCAS3, BCAT1, BCHE, BCL11A, BCL11B, BCL2, BCL2L11, BCO2, BCR, BDNF, BEND5, BEND7, BFSP2, BICD1, BID, BIN1, BLK, BLM, BLMH, BLTP1, BLTP3A, BMAL1, BMAL2, BMP5, BMP6, BMPER, BMPR1A, BNC2, BORCS7, BORCS8, BPIFA1, BPIFA3, BPIFC, BRAP, BRD1, BRINP2, BRINP3, BRIP1, BSG, BSN, BTBD9, BTNL2, BTRC, C12orf42, C12orf75, C14orf132, C14orf39, C17orf78, C1QTNF6, C1QTNF7, C1orf159, C1orf174, C2, C22orf31, C2CD2, C6orf47, C6orf58, C7, C8B, C8orf34, CA10, CAB39L, CABS1, CACNA1A, CACNA1C, CACNA1E, CACNA2D1, CACNA2D2, CACNA2D3, CACNA2D4, CACNB1, CACNB2, CADM1, CADM2, CADPS, CADPS2, CALCR, CALD1, CALHM4, CAMK1G, CAMK2B, CAMK2D, CAMK4, CAMKK1, CAMKMT, CAMSAP1, CAMSAP2, CAMTA1, CANX, CAPN14, CAPN2, CAPN7, CAPSL, CAPZB, CARD9, CARMIL1, CASP8, CASP8AP2, CASQ2, CAST, CASZ1, CATSPER4, CAV2, CBX7, CCDC102A, CCDC146, CCDC148, CCDC170, CCDC3, CCDC33, CCDC38, CCDC62, CCDC63, CCDC68, CCDC81, CCDC83, CCDC91, CCHCR1, CCM2, CCND3, CCNJL, CCNY, CCR2, CCSER1, CCT2, CD163, CD163L1, CD200, CD226, CD247, CD276, CD2AP, CD44, CD53, CD55, CD6, CD80, CDC37, CDC42, CDC42BPB, CDC42BPG, CDC42SE1, CDCA7L, CDH10, CDH12, CDH13, CDH15, CDH2, CDH23, CDH26, CDH4, CDH5, CDH6, CDH8, CDH9, CDK10, CDK12, CDK14, CDK5RAP1, CDK5RAP2, CDK6, CDK8, CDKAL1, CDKN1B, CDKN2B, CDSN, CDYL, CEACAM20, CELA1, CELF2, CELSR1, CEMIP, CEMIP2, CEP152, CEP57L1, CEP89, CEP95, CES1, CES5A, CETP, CFAP43, CFAP44, CFAP47, CFAP58, CFAP65, CFAP77, CFDP1, CFH, CFHR3, CFTR, CHD6, CHEK2, CHMP4C, CHN1, CHN2, CHRM2, CHRM3, CHRM5, CHRNA1, CHRNA3, CHRNA5, CHRNG, CHST15, CHST3, CIITA, CILK1, CILP, CISD1, CKM, CLASP2, CLCA1, CLCN6, CLDN10, CLDN2, CLEC12B, CLEC16A, CLEC4M, CLINT1, CLPTM1L, CLSTN2, CLTCL1, CLU, CLYBL, CMIP, CMTM8, CNDP2, CNGB3, CNNM2, CNOT1, CNOT2, CNTN1, CNTN4, CNTN5, CNTN6, CNTNAP2, CNTNAP4, CNTNAP5, CNTRL, COG3, COG5, COL11A1, COL11A2, COL12A1, COL13A1, COL14A1, COL19A1, COL1A2, COL22A1, COL23A1, COL25A1, COL26A1, COL27A1, COL28A1, COL2A1, COL4A1, COL4A2, COL4A3, COL4A4, COL5A1, COL8A2, COL9A3, COLGALT1, COMMD1, COMMD10, CORO7, COTL1, CPAMD8, CPB1, CPEB4, CPLX2, CPM, CPN1, CPN2, CPNE4, CPNE7, CPQ, CPS1, CPT1A, CPVL, CR1, CRACR2A, CRADD, CRB1, CREB3L2, CREB5, CREBL2, CRHR1, CRISPLD1, CRMP1, CRP, CRX, CRYAA, CRYL1, CSGALNACT1, CSMD1, CSMD2, CSMD3, CSNK2A1, CSRNP3, CSRP1, CST2, CSTA, CT83, CTDSPL, CTIF, CTNNA2, CTNNA3, CTNNBL1, CTNND2, CTSH, CUBN, CUX1, CUX2, CXADR, CXCL12, CYP1B1, CYP27C1, CYP2C19, CYP2C8, CYP4F8, CYP7B1, CYRIB, CYTH1, DAAM1, DAB1, DAB2, DACH1, DAGLA, DAPK1, DARS1, DBN1, DBNDD1, DBNL, DCAKD, DCBLD1, DCC, DCDC1, DCDC2, DCHS1, DCHS2, DCLK1, DCLK3, DCP1B, DCST1, DCSTAMP, DCT, DCUN1D5, DDRGK1, DDX31, DDX39B, DEF8, DEFB125, DENND10, DENND1B, DENND2A, DENND3, DENND4A, DENND4B, DEPDC5, DERA, DEUP1, DGKB, DGKH, DGKQ, DHODH, DHRS3, DHX16, DIDO1, DIO1, DIP2C, DKK3, DLC1, DLG2, DLGAP1, DMD, DMPK, DMRT1, DNAAF9, DNAH11, DNAH3, DNAH8, DNAH9, DNAJC16, DNAJC24, DNAJC6, DNASE2B, DNER, DNM3, DNMBP, DNTTIP1, DOCK1, DOCK3, DOCK4, DOCK5, DOCK7, DOCK8, DOK6, DOT1L, DPEP1, DPF3, DPH2, DPP10, DPY30, DPYD, DPYSL2, DRAM1, DRC4, DRD2, DRGX, DROSHA, DSCAM, DSCAML1, DSE, DTHD1, DTNB, DTWD2, DTX4, DUS4L, DUSP14, DUSP16, DUXA, DYM, DYSF, DZANK1, E2F1, EBF1, EBF3, EBF4, ECI2, ECM2, EED, EFCAB11, EFCAB14, EFCAB6, EFEMP1, EFHC2, EHMT1, EHMT2, EIF2AK1, EIF2S1, EIF3A, EIF3F, EIF3K, EIF3L, ELAVL4, ELF1, ELL, ELMO1, ELP1, EMC8, EMILIN2, EML2, EML6, ENAH, ENPEP, EPHA5, EPO, EPSTI1, ERAP2, ERBB3, ERBB4, ERCC4, ERGIC1, ERICH3, ERO1A, ERO1B, ERP44, ESPL1, ESR1, ESRRG, ETFB, ETS1, ETV6, EVA1C, EXOC1, EXOC4, EXOSC2, EXT1, EYA2, EYA4, EYS, F13A1, F2, FA2H, FAM110B, FAM124B, FAM133A, FAM135B, FAM13A, FAM149A, FAM171A1, FAM184B, FAM217A, FAM227B, FAM234A, FAM3C, FAM78B, FANCA, FARP1, FARSA, FAS, FASTKD2, FAT1, FAT3, FAT4, FBLIM1, FBLN2, FBN2, FBXL17, FBXL20, FBXL22, FBXO11, FBXO15, FBXO21, FBXO38, FBXO42, FBXW11, FCGR2A, FDFT1, FECH, FEN1, FER, FERRY3, FGD5, FGD6, FGF10, FGF14, FGF7, FGG, FHIT, FKBP6, FKTN, FLACC1, FMN2, FMNL2, FN1, FNBP1L, FNDC3B, FNDC8, FOXE1, FOXK1, FOXO3, FOXP1, FOXP2, FRA10AC1, FREM1, FREM2, FRMD3, FRMD4A, FRMD6, FRMD7, FRMPD2, FRMPD4, FRY, FSTL4, FTO, FUBP3, FUT2, FUT7, FXN, FXYD1, FXYD3, G6PD, GABBR2, GABRB1, GABRB2, GABRB3, GADL1, GAL, GALNT13, GALNT14, GALNT17, GALNT18, GALNT3, GALNT5, GALNTL5, GALNTL6, GALP, GAP43, GAREM1, GARIN2, GAS7, GATA3, GATAD2A, GATAD2B, GBE1, GCKR, GDF5, GEMIN7, GET1, GFAP, GFM1, GFOD1, GFRA1, GFRA3, GGT1, GIGYF1, GJB2, GK, GLI3, GLIPR2, GLIS2, GLIS3, GLT8D1, GLT8D2, GMDS, GNA12, GNA14, GNA15, GNAI1, GNAO1, GNAS, GNG2, GNG4, GNG7, GNPTAB, GOLGA1, GOLGB1, GP1BA, GP6, GPA33, GPALPP1, GPANK1, GPC5, GPC6, GPLD1, GPM6A, GPR149, GPR158, GPR160, GPR176, GPR183, GPR19, GPR35, GPR37, GPR65, GPR88, GPSM3, GRAMD1B, GRB10, GRB2, GREB1, GREM2, GRID1, GRID2, GRIK4, GRIN2A, GRIN2B, GRIN3A, GRIP1, GRK4, GRK5, GRM1, GRM4, GRM5, GRM7, GRM8, GSDMA, GSDME, GSG1, GSG1L, GSTA4, GTF2H1, GTF2H4, GUCY1A1, GUCY1A2, GYPC, HAO1, HAPLN1, HAUS1, HBA1, HBB, HBG1, HBZ, HDAC4, HDAC7, HDAC9, HECW1, HEPHL1, HERC2, HFE, HHLA2, HIBCH, HIF1AN, HIF3A, HINT3, HIP1, HIVEP3, HK2, HKDC1, HLA-B, HLA-DOB, HLA-DPA1, HLA-DPB1, HLA-DQA2, HLA-DQB1, HLA-DRA, HLA-DRB1, HLTF, HMCN1, HNF1A, HNF1B, HNF4G, HORMAD2, HOXC4, HPR, HS3ST3A1, HS3ST4, HS6ST3, HSD11B1, HSDL2, HSPA14, HSPA1B, HSPA1L, HSPB8, HSPE1-MOB4, HTR1E, HTR7, HTT, HYCC1, HYDIN, HYKK, IBSP, ICA1, ICAM1, ICAM3, ICAM5, IDUA, IFIT1B, IFNGR1, IFNL3, IFRD1, IFT80, IGF2BP2, IGF2R, IGLL1, IGSF21, IKZF3, IL10, IL12B, IL12RB2, IL13, IL17F, IL17RA, IL17RC, IL17RD, IL17REL, IL18R1, IL1RAP, IL21R, IL23R, IL26, IL27, IL2RA, IL2RB, IL33, IL33R, IL36B, IL38, IL40, IL5RA, IL6R, IL7R, ILDR1, ILF2, ILF3, ILRUN, IMPG2, INO80, INPP4B, INSIG2, INSR, INTS11, INTS13, INTS2, IP6K3, IPCEF1, IPMK, IPO11, IPO8, IQSEC1, IRAG1, IRAG2, IRAK4, IRF5, IRS1, ISG20, ITFG1, ITGA1, ITGA3, ITGA4, ITGA8, ITGA9, ITGAX, ITIH1, ITIH3, ITIH5, ITPA, ITPK1, ITPKB, ITPR1, ITPR3, ITPRID1, ITPRID2, IVD, JAKMIP1, JAKMIP3, JARID2, JAZF1, JMJD4, JPH1, JPH3, KANK1, KANSL1L, KAT2B, KAZN, KBTBD12, KCNAB1, KCNAB2, KCNB1, KCND2, KCND3, KCNG2, KCNH1, KCNH8, KCNIP1, KCNIP4, KCNJ6, KCNK10, KCNK12, KCNK17, KCNK2, KCNMA1, KCNMB3, KCNN3, KCNQ1, KCNQ4, KCNQ5, KCNT2, KCTD10, KCTD16, KDM1A, KIAA0319L, KIAA1217, KIAA1549L, KIAA1958, KIF13B, KIF16B, KIF1B, KIF20B, KIF26B, KIF6, KIF7, KIFC3, KIRREL1, KIRREL3, KIZ, KLF12, KLF5, KLHL22, KLHL29, KLHL32, KLHL33, KLHL7, KMT5C, KRT1, KRT33A, KYNU, L3MBTL4, LACTB2, LAMA3, LAMB1, LARGE1, LARGE2, LARP6, LARS2, LBX1, LCOR, LCT, LDB2, LDLRAD4, LEKR1, LEMD2, LEPROTL1, LGALS13, LGMN, LGR4, LHFPL2, LHFPL3, LHFPL5, LHFPL6, LHX6, LIFR, LILRB4, LIMCH1, LIN28A, LIN7C, LINGO2, LIPC, LLGL1, LMTK1, LNX2, LOXHD1, LPAR1, LPCAT1, LPP, LPXN, LRIG1, LRP1, LRP1B, LRP2, LRP5, LRRC18, LRRC2, LRRC20, LRRC31, LRRC34, LRRC4C, LRRC69, LRRC7, LRRIQ4, LRRTM4, LSAMP, LSM11, LSM4, LSP1, LSS, LST1, LTA, LTA4H, LTBP1, LTF, LUC7L, LUZP1, LXN, LY6D, LY6G6C, LY6G6F, LY6K, LYN, LYST, LZTR1, LZTS2, MACF1, MACROD2, MAD1L1, MAGI1, MAGOH, MAK, MAML2, MAMLD1, MAN1C1, MAN2B2, MAOA, MAP2K5, MAP3K13, MAP3K7CL, MAP3K8, MAPK4, MAPKAP1, MAPT, MARK3, MARK4, MAST4, MATN2, MBTPS2, MCAT, MCC, MCHR2, MCM3AP, MCM5, MCPH1, MCTP2, MDGA2, ME2, MEAF6, MECOM, MED13, MED24, MED27, MEF2C, MEF2D, MEGF11, MEGF9, MEOX2, MERTK, METTL24, METTL2A, MEX3C, MFHAS1, MFN2, MGAT4C, MGAT5, MGST2, MGST3, MIA3, MICA, MICB, MIIP, MINDY4, MIS18BP1, MITF, MKKS, MKX, MLLT3, MMAB, MME, MMP17, MMP2, MMP20, MMP26, MMS22L, MNAT1, MOB3B, MOB4, MOGAT1, MORC1, MPP4, MPPED2, MPRIP, MRAS, MRPL37, MRPL4, MRPL43, MRPL48, MRRF, MS4A6A, MSH2, MSH3, MSH5, MSRA, MSRB3, MST1, MTAP, MTCL1, MTDH, MTG1, MTHFD2L, MTHFS, MTMR3, MTURN, MTUS1, MTUS2, MTX1, MUC16, MUC21, MUC22, MUSK, MVB12A, MVB12B, MVK, MX2, MXI1, MXRA7, MYB, MYEF2, MYH14, MYH6, MYH7B, MYH9, MYL2, MYLK, MYLK4, MYNN, MYO15A, MYO16, MYO18B, MYO19, MYO1D, MYO3B, MYO5A, MYO5B, MYOM2, MYPN, MYT1, NAA25, NAA60, NAALADL2, NACA2, NACC2, NALCN, NAP1L4, NAT8, NAV2, NAV3, NBEA, NCAM2, NCAPH2, NCKAP5, NCOA1, NCOA7, NCOR2, NDC80, NDFIP1, NDP, NDST1, NDST4, NDUFB10, NDUFB6, NDUFB9, NDUFS4, NEDD4, NEDD4L, NEDD9, NEGR1, NELFE, NELL1, NETO1, NF1, NFASC, NFATC2, NFIB, NFIC, NFKB1, NFKBIL1, NFRKB, NHS, NIBAN1, NID1, NIN, NIPA1, NIPBL, NKAIN2, NKAIN3, NKX2-3, NKX2-6, NLGN1, NLGN4X, NLRC4, NLRC5, NLRP11, NLRP13, NLRP4, NLRP9, NMNAT2, NMT1, NOC3L, NOD2, NOS1, NOTCH4, NOX4, NPAS2, NPAS3, NPLOC4, NPRL3, NR3C2, NR5A2, NRG1, NRG3, NRG4, NRIP1, NRP1, NRP2, NRXN2, NSD1, NT5DC1, NTM, NTMT1, NTN1, NTNG2, NTRK2, NTRK3, NUDCD1, NUDT17, NUDT8, NUFIP1, NUGGC, NUP205, NUP210, NUP35, NUP37, NUP58, NUP62, NVL, NWD2, NXPE1, NXPE4, NXPH1, OARD1, OAS3, OBP2A, OCA2, OLA1, OLFM3, ONECUT3, OPCML, OPRM1, OPTN, OR10J1, OR12D3, OR2L13, OR51B2, OR51B5, OR51B6, OR51E2, OR51F1, OR51I1, OR52I2, OR8A1, OR9Q1, OSBP2, OSBPL10, OSBPL1A, OSBPL2, OSBPL5, OSBPL8, OSGIN1, OSMR, OSTM1, OTOG, OTOGL, OTUD3, P2RX7, P2RY12, P2RY2, P3H2, PAAF1, PAG1, PALD1, PALM2AKAP2, PANK1, PAPSS1, PARD3, PARD3B, PARK7, PARP1, PARVA, PATJ, PAX5, PAX8, PAX9, PBX1, PC, PCCA, PCDH11X, PCDH7, PCDH9, PCIF1, PCM1, PCMTD1, PCNP, PCNT, PCSK2, PCSK5, PCSK6, PDE11A, PDE1C, PDE3A, PDE4A, PDE4B, PDE4D, PDE6C, PDE6D, PDE7A, PDE7B, PDE8A, PDE8B, PDGFD, PDGFRL, PDILT, PDSS1, PDZRN3, PEBP4, PEPD, PEX14, PFKP, PGBD1, PGLYRP3, PGR, PHACTR1, PHACTR3, PHEX, PHF2, PHF20, PHRF1, PIAS2, PIEZO2, PIGN, PIGQ, PIGU, PIK3CB, PIK3CG, PIP5K1B, PITRM1, PIWIL4, PKD2L1, PKHD1, PKNOX2, PLA2G3, PLA2G4A, PLA2G4C, PLA2G4F, PLA2G6, PLB1, PLCB1, PLCG2, PLCL1, PLCL2, PLCXD3, PLEKHD1, PLEKHG1, PLEKHM3, PLK3, PLOD1, PLPP3, PLPPR1, PLS1, PLS3, PLXDC2, PLXNA2, PLXNA4, PMEPA1, PML, PNKD, PNO1, PNPLA6, POC1B, PODN, PODXL, POLI, POLQ, POLR1D, POLR1H, POLR3C, POPDC1, POU2F1, POU2F3, POU5F1, PPA2, PPARA, PPARD, PPARGC1A, PPAT, PPFIBP1, PPFIBP2, PPHLN1, PPIH, PPIL2, PPM1H, PPP1R12B, PPP1R18, PPP2R1B, PPP2R2C, PPP4R3A, PRAMEF12, PRB2, PRDM10, PRDM11, PRDM14, PRDM15, PRDM16, PREX1, PREX2, PRICKLE2, PRIM2, PRKAA1, PRKAG2, PRKAR2B, PRKCA, PRKCB, PRKCH, PRKCQ, PRKN, PRL, PRMT1, PRMT7, PRMT8, PROM1, PRPF18, PRR16, PRR5, PRR5L, PRRC2A, PRUNE1, PSAT1, PSCA, PSMB4, PSMD3, PSORS1C1, PSORS1C2, PTBP3, PTCH2, PTCHD1, PTGER3, PTGES, PTGFR, PTGIR, PTGS2, PTHLH, PTK7, PTPDC1, PTPN11, PTPN14, PTPN2, PTPN21, PTPN9, PTPRC, PTPRD, PTPRE, PTPRG, PTPRJ, PTPRM, PTPRR, PTPRS, PTPRT, PVALEF, PXDNL, PXMP4, PYGL, PYROXD2, QSER1, QTGAL, R3HDM1, RAB10, RAB20, RAB3C, RAB3GAP1, RAB40C, RAB4B, RAB5A, RAB6B, RABGAP1L, RAC2, RAD51B, RAI14, RALY, RAMP1, RANBP1, RANBP17, RANBP3L, RAP1GAP2, RAPGEF1, RARRES1, RARS1, RASGEF1C, RASGRF1, RASGRF2, RASGRP3, RASL10B, RASSF5, RAVER1, RBFOX1, RBFOX2, RBL2, RBM26, RBMS3, RBP1, RBP4, RCAN2, RCL1, RCVRN, RDH5, RECQL, RELA, RELCH, RELN, REPS2, RFC2, RFT1, RFTN1, RFX2, RFX3, RGMA, RGS12, RGS14, RGS5, RGS6, RGS7, RHBDL1, RHD, RHOG, RHPN2, RIC8B, RIMS1, RIN3, RING1, RIPK4, RIT2, RMDN2, RNF144B, RNF149, RNF150, RNF152, RNF181, RNF182, RNF212, RNF220, RNF39, RNF43, RNF5, RNF7, RNGTT, RNLS, ROBO1, ROBO2, ROR1, ROR2, RORA, RORB, RORC, RPA3, RPE65, RPRD2, RPS11, RPS6KA2, RPS6KA5, RPTOR, RRBP1, RRM1, RSBN1, RSPH1, RSPH14, RSPH4A, RSPO2, RSRP1, RSU1, RTEL1, RTF2, RTP3, RUBCN, RUNDC3B, RUNX1, RUNX1T1, RUNX2, RWDD1, RXFP2, RXRB, RYR3, S1PR2, SAFB2, SAMD12, SAMD14, SAMD4A, SAMD9L, SAMM50, SAR1A, SARNP, SASH1, SATB1, SAXO1, SBF1, SBF2, SCAI, SCAND3, SCAPER, SCD5, SCFD2, SCGB1A1, SCGB1D2, SCHIP1, SCML4, SCN1A, SCN2B, SCN3A, SCN7A, SCN8A, SCTR, SCUBE1, SDC2, SDK1, SDK2, SDR9C7, SEC23A, SEL1L3, SELENOW, SEMA3A, SEMA3C, SEMA3E, SEMA4G, SEMA6B, SEMA7A, SENP6, SERAC1, SERINC5, SERPINB5, SERPINE2, SERPINE3, SETBP1, SF3B1, SFMBT1, SFTA2, SGCD, SGCG, SGCZ, SGIP1, SGK1, SGMS1, SGSH, SGSM1, SH2B3, SH3BP5, SH3GL2, SH3RF1, SH3TC1, SHANK2, SHISA6, SHISAL1, SHKBP1, SHQ1, SHROOM3, SIAH3, SIGIRR, SIM1, SIPA1L1, SIPA1L3, SIRPA, SIRT4, SKAP1, SKIC2, SKIL, SLC10A7, SLC12A8, SLC12A9, SLC13A1, SLC13A3, SLC14A1, SLC14A2, SLC15A1, SLC15A4, SLC17A3, SLC17A5, SLC17A8, SLC19A3, SLC1A2, SLC1A3, SLC22A1, SLC22A12, SLC22A2, SLC22A3, SLC24A2, SLC24A3, SLC24A5, SLC25A37, SLC25A43, SLC26A3, SLC26A5, SLC26A9, SLC28A3, SLC29A3, SLC2A13, SLC2A9, SLC30A6, SLC30A8, SLC34A1, SLC35F1, SLC35F3, SLC35F4, SLC36A4, SLC38A7, SLC39A1, SLC39A10, SLC39A11, SLC39A8, SLC44A4, SLC45A2, SLC47A1, SLC4A4, SLC5A11, SLC5A12, SLC67A1, SLC6A13, SLC6A17, SLC6A20, SLC6A3, SLC6A5, SLC7A8, SLC7A9, SLC8A1, SLC8A3, SLC9A1, SLC9A4, SLC9A8, SLC9A9, SLCO1B1, SLCO5A1, SLF2, SLIT2, SLIT3, SLX4, SMAD3, SMAD7, SMARCA2, SMARCA4, SMG6, SMIM8, SMOC1, SMOC2, SMTN, SMU1, SMURF2, SMYD2, SMYD3, SNAP47, SNCA, SND1, SNRNP48, SNRPC, SNRPD3, SNTA1, SNTB1, SNTG1, SNX13, SNX24, SNX27, SNX29, SNX6, SNX9, SOAT1, SOD2, SORBS2, SORCS3, SORL1, SOX17, SOX5, SOX6, SP100, SPAG16, SPARCL1, SPAST, SPATA2L, SPATA31E1, SPATA33, SPATA6L, SPATS2L, SPEF2, SPHKAP, SPINK8, SPIRE1, SPMIP2, SPOCK3, SPON1, SPRED3, SPSB1, SPSB4, SPTA1, SPTBN1, SPTBN4, SPTBN5, SQOR, SRBD1, SRCIN1, SRGAP1, SRPK1, SRRM4, ST6GALNAC3, ST8SIA6, STAMBPL1, STARD13, STARD3NL, STAT3, STAT5B, STIM1, STIMATE-MUSTN1, STK10, STK11, STK24, STK26, STK3, STK31, STK32A, STK32B, STK32C, STK36, STK38L, STK4, STK40, STMN2, STON2, STOX2, STPG2, STXBP4, STXBP5, SUGCT, SULF2, SULT1B1, SULT2B1, SUMF2, SURF4, SUV39H2, SV2C, SVEP1, SVIL, SYCE3, SYCP1, SYK, SYNDIG1, SYNE1, SYNJ2BP, SYNPO, SYT1, SYT14, SYT17, SYT9, TAB2, TACC1, TACC2, TACC3, TAF15, TAF3, TAF4, TAF5L, TAFA2, TAFA5, TANC1, TAP1, TBC1D1, TBC1D21, TBC1D22A, TBC1D26, TBC1D2B, TBC1D31, TBC1D5, TBC1D9, TBCEL, TBCK, TBX10, TBX2, TBX21, TBXAS1, TCERG1, TCF19, TCF25, TCF3, TCF4, TCF7L1, TCF7L2, TCP11, TDO2, TECPR1, TECRL, TECTB, TEKTL1, TENM1, TENM2, TENM4, TERT, TESK2, TESMIN, TESPA1, TET2, TEX12, TEX36, TFAP2B, TFAP2D, TFB1M, TFDP2, TFF1, TFR2, TFRC, TGFB1, TGFBR2, TGFBR3, THADA, THBD, THPO, THRB, THSD7A, THSD7B, TIAM1, TIAM2, TICRR, TIMELESS, TIMM21, TIMM23, TIMP2, TIMP3, TIPARP, TJAP1, TJP2, TLE4, TLL1, TLN2, TLR1, TLR10, TM7SF2, TM7SF3, TM9SF4, TMC2, TMEM108, TMEM132B, TMEM132C, TMEM132D, TMEM183A, TMEM201, TMEM213, TMEM233, TMEM254, TMEM258, TMEM263, TMEM39A, TMEM51, TMEM79, TMEM87A, TMOD1, TMPO, TMPRSS15, TMPRSS4, TMPRSS6, TMTC1, TMTC2, TNFAIP3, TNFRSF11A, TNFRSF11B, TNFRSF13B, TNFRSF19, TNFSF11, TNFSF15, TNIK, TNIP1, TNKS, TNNT2, TNNT3, TNPO3, TNR, TNRC6B, TNS1, TNXB, TOGARAM1, TOP3B, TOX2, TP63, TPM4, TPPP, TPTE2, TRAM2, TRAPPC11, TRAPPC3, TRAPPC9, TRDMT1, TRDN, TREM1, TRIM10, TRIM31, TRIM39, TRIM41, TRIM46, TRIM9, TRMT2A, TRMT9B, TRPM3, TRPM8, TRPS1, TSBP1, TSHR, TSLIG3B, TSPAN11, TSPAN14, TSPAN15, TSPAN18, TSPAN9, TSPEAR, TSPYL5, TSSK6, TTC3, TTC7A, TTC7B, TTL, TTLL11, TUBD1, TUBGCP3, TUSC3, TXNRD2, TYK2, TYMP, TYRO3, UBA6, UBASH3B, UBE2D2, UBE2J1, UBE2L3, UBE2Q2, UBE2V1, UBE4B, UBLCP1, UBQLNL, UBXN10, UBXN11, UBXN4, UCK2, UFSP1, UGGT2, UGT1A10, UGT2B7, UGT3A2, UHRF1, UMOD, UMODL1, UNC13C, UNC5C, UNC5D, UPB1, UPK1B, UQCC1, UQCC2, URI1, UROC1, USF3, USH2A, USP14, USP3, USP40, USP43, USP47, USP8, UST, UTRN, UTS2B, VARS2, VASH2, VAT1L, VAV1, VAV3, VAX2, VDR, VEZT, VIT, VPS13B, VPS37A, VRK1, VRK3, VSIG2, VSTM1, VSTM2A, VSTM4, VWA8, VWF, WAPL, WASL, WDFY3, WDFY4, WDPCP, WDR12, WDR33, WDR37, WDR72, WDR82, WHR1, WIPF1, WIPF2, WIPF3, WNK2, WNT3, WNT3A, WNT4, WRN, WWC1, WWOX, XIRP2, XKR4, XKR6, XKR9, XPO7, XRN1, XYLT1, YBX3, YDJC, YEATS2, ZBP1, ZBTB11, ZBTB20, ZBTB38, ZBTB46, ZBTB7C, ZC3H3, ZC3H7A, ZC3HAV1, ZDHHC19, ZDHHC6, ZFAT, ZFHX3, ZFP90, ZFP91, ZFPM2, ZFYVE28, ZGPAT, ZHX2, ZKSCAN3, ZMAT4, ZMIZ1, ZMYND11, ZNF112, ZNF165, ZNF207, ZNF229, ZNF276, ZNF282, ZNF300, ZNF311, ZNF318, ZNF366, ZNF385B, ZNF385D, ZNF395, ZNF415, ZNF423, ZNF468, ZNF488, ZNF516, ZNF521, ZNF555, ZNF607, ZNF608, ZNF638, ZNF667, ZNF697, ZNF704, ZNF71, ZNF732, ZNF784, ZNF81, ZNF83, ZNF831, ZNF844, ZRANB3, ZSCAN12, ZSCAN26, ZSWIM3, ZWINT
